Source: Rummagene, which extracts columns of genes from supplementary tables. Genes are given as human symbols even where the study used another organism, and not in the table's order.

Genes (5): IAPP, G6PC2, PTPRN, HSPA5, GAD2
Column: v1.xml-Table_1-Antigen

Paper: PMC4902156
